Paper: PMC8235863
Source: Rummagene, which extracts columns of genes from supplementary tables. Genes are given as human symbols even where the study used another organism, and not in the table's order.

Column: 13287_2021_2426_MOESM2_ESM.xlsx-Sheet1-mRNA_Transcript
Caption: Additional file 2. Primers used in RT-qPCR analysis
Genes (5): PTF1A NEUROD1 SOX9 NKX6-1 PDX1
